Paper: PMC9036956
Source: Rummagene, which extracts columns of genes from supplementary tables. Genes are given as human symbols even where the study used another organism, and not in the table's order.

Column: Table_1.xlsx-Arm-level_CNAs-Unnamed_7
Caption: arm-level CNAs, with wide peak boundaries and genes in peaks, were shown in the **Supplementary Table**  Click here for additional data file
Genes (15): APOA4, ATF1, BMP1, CDK7, CDKN2C, CELF1, DNA2, DYNC1H1, EAPP, GRB7, LCK, MTO1, ST3GAL1, SUMO1, UBE2K

Column: Table_1.xlsx-Arm-level_CNAs-Unnamed_8
Caption: arm-level CNAs, with wide peak boundaries and genes in peaks, were shown in the **Supplementary Table**  Click here for additional data file
Genes (17): ABI2, AMT, APOC3, CLDN4, CPT2, EIF5, HNRNPH3, KHDRBS3, NEUROD2, NUP160, POLR3D, RAD17, RBBP4, RFC1, SLC11A2, SLC17A5, SNX6

Column: Table_1.xlsx-Arm-level_CNAs-Unnamed_9
Caption: arm-level CNAs, with wide peak boundaries and genes in peaks, were shown in the **Supplementary Table**  Click here for additional data file
Genes (18): ACAT2, ARCN1, CLDN3, DDX43, DIO1, EGLN3, FAM135B, FNBP4, HSP90AA1, NOP58, PNMT, POU6F1, PPP3CC, PTP4A2, RHOA, RPL9, SLC25A16, SMN1

Column: Table_1.xlsx-Arm-level_CNAs-Unnamed_10
Caption: arm-level CNAs, with wide peak boundaries and genes in peaks, were shown in the **Supplementary Table**  Click here for additional data file
Genes (18): CCR6, EIF3I, ELN, EPS15, FXYD2, KHDC1, MOK, MTCH2, RUFY2, SFTPC, SLC25A20, SMN2, SPTSSA, TCAP, TFCP2, UGDH, WDR12, ZFAT

Column: Table_1.xlsx-Arm-level_CNAs-Unnamed_11
Caption: arm-level CNAs, with wide peak boundaries and genes in peaks, were shown in the **Supplementary Table**  Click here for additional data file
Genes (16): CCAR1, CGAS, CXCR5, CYP20A1, DAG1, DAZAP2, ESR1, GPX7, GTF2I, KBTBD4, KHDRBS1, LIAS, PHYHIP, STARD3, TAF9, TNFAIP2

Column: Table_1.xlsx-Arm-level_CNAs-Unnamed_12
Caption: arm-level CNAs, with wide peak boundaries and genes in peaks, were shown in the **Supplementary Table**  Click here for additional data file
Genes (15): AGBL2, CBL, CD109, GPR31, GPX1, IKZF3, KPNA6, MAGOH, NBEAL1, PBLD, PDS5A, SERF1A, SORBS3, TMT1A, TRAF3

Column: Table_1.xlsx-Arm-level_CNAs-Unnamed_13
Caption: arm-level CNAs, with wide peak boundaries and genes in peaks, were shown in the **Supplementary Table**  Click here for additional data file
Genes (16): BSDC1, C1QTNF4, CARF, CD3D, CDC42BPB, HIP1, IGF2R, IMPDH2, KHDC3L, KLHL5, LETMD1, NRDC, PPP1R1B, SLC30A5, SLC39A14, TET1

Column: Table_1.xlsx-Arm-level_CNAs-Unnamed_14
Caption: arm-level CNAs, with wide peak boundaries and genes in peaks, were shown in the **Supplementary Table**  Click here for additional data file
Genes (16): BIN2, CD3E, CENPH, DPPA5, HSPB1, ICA1L, KIF25, LAMB2, MIEN1, MYPN, ORC1, PIWIL2, PTPMT1, RBM47, TECPR2, TMEM39B

Column: Table_1.xlsx-Arm-level_CNAs-Unnamed_15
Caption: arm-level CNAs, with wide peak boundaries and genes in peaks, were shown in the **Supplementary Table**  Click here for additional data file
Genes (16): ATOH7, CD3G, CHRNA9, FAM117B, FAM180B, HR, IQCC, KGD4, KHDC1, LIMA1, LIMK1, LPA, PGAP3, PRKAR2A, RAB3B, RCOR1

Column: Table_1.xlsx-Arm-level_CNAs-Unnamed_16
Caption: arm-level CNAs, with wide peak boundaries and genes in peaks, were shown in the **Supplementary Table**  Click here for additional data file
Genes (12): CINP, DDX6, MARVELD2, MAS1, MDH2, N4BP2, OOEP, PDLIM2, SCP2, SMAGP, TMEM234, ZPBP2

Column: Table_1.xlsx-Arm-level_CNAs-Unnamed_17
Caption: arm-level CNAs, with wide peak boundaries and genes in peaks, were shown in the **Supplementary Table**  Click here for additional data file
Genes (11): CCDC125, DIP2B, DPAGT1, KHDC1L, MAP3K4, MARCKSL1, REEP4, SLC1A7, TCTA, WDR19, ZNF839

Column: Table_1.xlsx-Arm-level_CNAs-Unnamed_18
Caption: arm-level CNAs, with wide peak boundaries and genes in peaks, were shown in the **Supplementary Table**  Click here for additional data file
Genes (9): AFDN, AMN, CCDC28B, CSRNP2, LGI3, NSUN7, SLC37A4, TTC4, USP4

Column: Table_1.xlsx-Arm-level_CNAs-Unnamed_19
Caption: arm-level CNAs, with wide peak boundaries and genes in peaks, were shown in the **Supplementary Table**  Click here for additional data file
Genes (9): BSN, CERS5, EXOC3L4, GTF2H2C, H2AX, KLB, LRP8, OPRM1, SYNC

Column: Table_1.xlsx-Arm-level_CNAs-Unnamed_20
Caption: arm-level CNAs, with wide peak boundaries and genes in peaks, were shown in the **Supplementary Table**  Click here for additional data file
Genes (10): ARIH2, C8orf58, HMBS, LARP4, PRKN, SERF1B, SMIM14, TSSK3, WDR20, ZFYVE9

Column: Table_1.xlsx-Arm-level_CNAs-Unnamed_21
Caption: arm-level CNAs, with wide peak boundaries and genes in peaks, were shown in the **Supplementary Table**  Click here for additional data file
Genes (9): ANKRD9, FAM167B, FAM186A, GTF2H2C_2, IL10RA, PCMT1, POR, TMEM59, USP19

Column: Table_1.xlsx-Arm-level_CNAs-Unnamed_22
Caption: arm-level CNAs, with wide peak boundaries and genes in peaks, were shown in the **Supplementary Table**  Click here for additional data file
Genes (8): ACADSB, FAF1, MCAM, PDCD2, RFC2, SPOCD1, TMPRSS12, WDR6

Column: Table_1.xlsx-Arm-level_CNAs-Unnamed_23
Caption: arm-level CNAs, with wide peak boundaries and genes in peaks, were shown in the **Supplementary Table**  Click here for additional data file
Genes (8): ADAM8, CCL24, DCDC2B, HIGD1C, KMT2A, OCLN, PLG, TTC39A

Column: Table_1.xlsx-Arm-level_CNAs-Unnamed_24
Caption: arm-level CNAs, with wide peak boundaries and genes in peaks, were shown in the **Supplementary Table**  Click here for additional data file
Genes (7): ADD3, NDUFAF3, PAFAH1B2, PSMB1, STX1A, TUT4, TXLNA

Column: Table_1.xlsx-Arm-level_CNAs-Unnamed_25
Caption: arm-level CNAs, with wide peak boundaries and genes in peaks, were shown in the **Supplementary Table**  Click here for additional data file
Genes (6): ADRA2A, EIF4H, IP6K2, RPS25, RPS6KA2, SSBP3

Column: Table_1.xlsx-Arm-level_CNAs-Unnamed_26
Caption: arm-level CNAs, with wide peak boundaries and genes in peaks, were shown in the **Supplementary Table**  Click here for additional data file
Genes (7): ADRB1, CLIP2, NCKIPSD, PARS2, SCN2B, SLC22A1, TSLIG1

Column: Table_1.xlsx-Arm-level_CNAs-Unnamed_27
Caption: arm-level CNAs, with wide peak boundaries and genes in peaks, were shown in the **Supplementary Table**  Click here for additional data file
Genes (7): ACOT11, ARL3, LAT2, P4HTM, SCN4B, SLC22A3, ZBTB8A

Column: Table_1.xlsx-Arm-level_CNAs-Unnamed_28
Caption: arm-level CNAs, with wide peak boundaries and genes in peaks, were shown in the **Supplementary Table**  Click here for additional data file
Genes (7): BNIP3, QRICH1, RNF11, SLC22A2, TAGLN, YWHAG, ZBTB8B

Column: Table_1.xlsx-Arm-level_CNAs-Unnamed_29
Caption: arm-level CNAs, with wide peak boundaries and genes in peaks, were shown in the **Supplementary Table**  Click here for additional data file
Genes (6): CASP7, DALRD3, SOD2, THY1, TXNDC12, ZP3

Column: Table_1.xlsx-Arm-level_CNAs-Unnamed_30
Caption: arm-level CNAs, with wide peak boundaries and genes in peaks, were shown in the **Supplementary Table**  Click here for additional data file
Genes (6): CCDC71, ENTPD1, FZD9, MRPL37, TBXT, UPK2

Column: Table_1.xlsx-Arm-level_CNAs-Unnamed_31
Caption: arm-level CNAs, with wide peak boundaries and genes in peaks, were shown in the **Supplementary Table**  Click here for additional data file
Genes (6): CHUK, FKBP6, IFT25, NICN1, TBP, USP2

Column: Table_1.xlsx-Arm-level_CNAs-Unnamed_32
Caption: arm-level CNAs, with wide peak boundaries and genes in peaks, were shown in the **Supplementary Table**  Click here for additional data file
Genes (6): ABCC2, BAZ1B, KLHDC8B, PCSK7, TCP1, YIPF1

Column: Table_1.xlsx-Arm-level_CNAs-Unnamed_33
Caption: arm-level CNAs, with wide peak boundaries and genes in peaks, were shown in the **Supplementary Table**  Click here for additional data file
Genes (5): BCL7B, COL17A1, CZIB, IHO1, UBE4A

Column: Table_1.xlsx-Arm-level_CNAs-Unnamed_34
Caption: arm-level CNAs, with wide peak boundaries and genes in peaks, were shown in the **Supplementary Table**  Click here for additional data file
Genes (6): C2CD2L, C3orf62, COX15, DYNLT2, GTF2IRD1, TTC22

Column: Table_1.xlsx-Arm-level_CNAs-Unnamed_35
Caption: arm-level CNAs, with wide peak boundaries and genes in peaks, were shown in the **Supplementary Table**  Click here for additional data file
Genes (5): CPN1, DYNLT1, ECHDC2, MPZL2, POM121

Column: Table_1.xlsx-Arm-level_CNAs-Unnamed_36
Caption: arm-level CNAs, with wide peak boundaries and genes in peaks, were shown in the **Supplementary Table**  Click here for additional data file
Genes (5): CCL26, CTBP2, HYOU1, NDC1, THBS2

Column: Table_1.xlsx-Arm-level_CNAs-Unnamed_37
Caption: arm-level CNAs, with wide peak boundaries and genes in peaks, were shown in the **Supplementary Table**  Click here for additional data file
Genes (5): ATP5MG, AUTS2, CYP2E1, DMRTB1, EZR

Column: Table_1.xlsx-Arm-level_CNAs-Unnamed_38
Caption: arm-level CNAs, with wide peak boundaries and genes in peaks, were shown in the **Supplementary Table**  Click here for additional data file
Genes (5): COA7, CYP17A1, TBL2, TREH, VIP

Column: Table_1.xlsx-Arm-level_CNAs-Unnamed_39
Caption: arm-level CNAs, with wide peak boundaries and genes in peaks, were shown in the **Supplementary Table**  Click here for additional data file
Genes (5): CEP164, DMBT1, MLXIPL, RNASET2, ZYG11B

Column: Table_1.xlsx-Arm-level_CNAs-Unnamed_40
Caption: arm-level CNAs, with wide peak boundaries and genes in peaks, were shown in the **Supplementary Table**  Click here for additional data file
Genes (5): DNTT, PHLDB1, PRPF38A, STYXL1, SYNJ2

Column: Table_1.xlsx-Arm-level_CNAs-Unnamed_42
Caption: arm-level CNAs, with wide peak boundaries and genes in peaks, were shown in the **Supplementary Table**  Click here for additional data file
Genes (5): BACE1, DUSP5, KTI12, NSUN5, QKI

Column: Table_1.xlsx-Arm-level_CNAs-Unnamed_43
Caption: arm-level CNAs, with wide peak boundaries and genes in peaks, were shown in the **Supplementary Table**  Click here for additional data file
Genes (5): ECHS1, HINFP, OSBPL9, RHBDD2, WTAP

Column: Table_1.xlsx-Arm-level_CNAs-Unnamed_44
Caption: arm-level CNAs, with wide peak boundaries and genes in peaks, were shown in the **Supplementary Table**  Click here for additional data file
Genes (5): AKAP12, EMX2, GALNT17, LRRC42, SIDT2

Column: Table_1.xlsx-Arm-level_CNAs-Unnamed_46
Caption: arm-level CNAs, with wide peak boundaries and genes in peaks, were shown in the **Supplementary Table**  Click here for additional data file
Genes (5): FGFR2, FXYD6, PDE10A, PODN, RCC1L

Column: Table_1.xlsx-Arm-level_CNAs-Unnamed_47
Caption: arm-level CNAs, with wide peak boundaries and genes in peaks, were shown in the **Supplementary Table**  Click here for additional data file
Genes (5): ABHD11, GFRA1, GLIS1, KATNA1, VPS11

Column: Table_1.xlsx-Arm-level_CNAs-Unnamed_49
Caption: arm-level CNAs, with wide peak boundaries and genes in peaks, were shown in the **Supplementary Table**  Click here for additional data file
Genes (5): CDCP2, IFT46, PRLHR, SCAF8, TMEM120A

Column: Table_1.xlsx-Arm-level_CNAs-Unnamed_50
Caption: arm-level CNAs, with wide peak boundaries and genes in peaks, were shown in the **Supplementary Table**  Click here for additional data file
Genes (5): CC2D1B, DSCAML1, GPR26, GTF2IRD2, TAB2

Column: Table_1.xlsx-Arm-level_CNAs-Unnamed_51
Caption: arm-level CNAs, with wide peak boundaries and genes in peaks, were shown in the **Supplementary Table**  Click here for additional data file
Genes (5): ABCG4, C1orf185, DNAJC30, GRK5, SYNE1

Column: Table_1.xlsx-Arm-level_CNAs-Unnamed_52
Caption: arm-level CNAs, with wide peak boundaries and genes in peaks, were shown in the **Supplementary Table**  Click here for additional data file
Genes (5): BUD23, FAM151A, HABP2, MTHFD1L, RNF26

Column: Table_1.xlsx-Arm-level_CNAs-Unnamed_53
Caption: arm-level CNAs, with wide peak boundaries and genes in peaks, were shown in the **Supplementary Table**  Click here for additional data file
Genes (5): HMX2, IPCEF1, NLRX1, SHISAL2A, TMEM270

Column: Table_1.xlsx-Arm-level_CNAs-Unnamed_54
Caption: arm-level CNAs, with wide peak boundaries and genes in peaks, were shown in the **Supplementary Table**  Click here for additional data file
Genes (5): MROH7, NHERF4, TIAM2, TLX1, TRIM50

Column: Table_1.xlsx-Arm-level_CNAs-Unnamed_56
Caption: arm-level CNAs, with wide peak boundaries and genes in peaks, were shown in the **Supplementary Table**  Click here for additional data file
Genes (5): FBXO5, INPP5A, METTL27, TMPRSS13, ZYG11A

Column: fonc-11-784985.nxml--Features
Caption: not statistically significant (TP53, p=0.06; PIK3CA, p=0.32). Similarly, neither PI3K-AKT (p=0.12) nor HRR pathway (p=0.**4**)  Genomic Features in Relation to Breast Cancer SubtypesGenomic MutationPIK3CAMutatedWild-typeTP53DDX11MUC4QRICH2TTNLOC101928841PABPC3ZNF716RBMXL2Signaling PathwayPI3K-AKTHRR
Genes (9): DDX11, MUC4, PABPC3, PIK3CA, QRICH2, RBMXL2, TP53, TTN, ZNF716
